Source: Rummagene, which extracts columns of genes from supplementary tables. Genes are given as human symbols even where the study used another organism, and not in the table's order.

Genes (9): TNFRSF10D THBS1 RGCC UCHL1 GATA2 IGFBP4 LOX CRABP2 CRIP1
Column: pone.0026121.s006.xls-qRT-PCR_Primers-Gene; pone.0026121.s005.xls-Sequenom_amplicons-Gene
Caption: data, the mRNA levels were assessed by quantitative reverse transcriptase–polymerase chain reaction (qRT–PCR) (see **Table S2**)  Primers for qRT-PCR. (XLS)  Click here for additional data file

Paper: PMC3197591
